Gene lists read by software from the paper's tables and supplementary files (Rummagene). Names were converted to human gene symbols, whatever the organism studied; row order is not kept.

Genes (11): ACTB, AKT1, AKT2, CYP11A1, CYP17A1, HSD11B1, HSD3B1, LHCGR, NR5A1, SCARB1, STAR
Column: Table_1.DOCX-0-Antibody
Caption: Supplementary Table **S1**  Antibodies  Click here for additional data file

Genes (5): CYP11A1, CYP17A1, HSD11B1, HSD17B3, SRD5A1
Column: Table_3.docx-0-Targets
Caption: Supplementary Table **S3**  Signaling and enzyme activity analysis by piperine  Click here for additional data file

Paper: PMC5883368
